Paper: PMC11893260
Source: Rummagene, which extracts columns of genes from supplementary tables. Genes are given as human symbols even where the study used another organism, and not in the table's order.

Column: v1.xml-Table_1-Gene_ID
Genes (9): CCL28, CCL25, CXCL12, CXCL11, CCL17, CXCL5, CCL8, CXCL16, CCL7
